Paper: PMC8298514 (part 6 of 8)
Source: Rummagene, which extracts columns of genes from supplementary tables. Genes are given as human symbols even where the study used another organism, and not in the table's order.

Column: 41467_2021_24813_MOESM7_ESM.xlsx-SE_in_LNC-Gene
Caption: evidence suggest that SEs are enriched in cancer signatures as a hallmark in multiple cancers23,2**5**  Supplementary Data 5
Genes (684): A4GALT, ABHD2, ABR, ACBD5, ACOX1, ACSS1, ACTB, ACTG1, ADAM8, ADAP1, ADCY7, ADGRE5, ADGRG1, AHNAK, AKNA, ALDOA, AMN1, ANAPC16, ANKDD1A, ANKRD11, ANKRD44, ANKRD9, ANO1, ANP32A, ANP32B, ANXA11, ANXA2, AP5Z1, AQP3, ARAP1, ARF1, ARF6, ARHGAP25, ARHGAP9, ARHGEF1, ARHGEF2, ARID1A, ARID2, ARID4B, ARID5A, ARID5B, ARL4C, ARRDC2, ATF7IP, ATP2B4, ATP5F1D, ATP6V0C, ATP6V1A, AZIN1, B4GALNT3, B4GALT1, B4GALT5, BAG3, BAIAP2, BANP, BAZ2A, BCKDK, BCL11A, BCL11B, BCL2L1, BCL3, BCL6, BCOR, BICD2, BICRAL, BRD2, BTBD19, C10orf105, C1orf116, C6orf132, C6orf62, C9orf50, CALML3, CAPN12, CAPN2, CAPZB, CBX3, CBX4, CCDC12, CCDC57, CCDC69, CCDC88C, CCND1, CCR6, CCR7, CD2, CD300A, CD44, CD5, CD63, CD74, CD9, CDC25B, CDC42SE2, CDH1, CDK13, CDK5R1, CDKN1B, CDKN2C, CEBPA, CEBPB, CEBPD, CELF2, CELSR1, CFAP126, CFLAR, CHD3, CHIT1, CHLSN, CHST11, CIC, CIITA, CISH, CLCF1, CLCN6, CLDN1, CLDN4, CLK1, CMIP, CMTM7, CNOT6L, COQ8B, COTL1, COX20, CPEB2, CPT1A, CRB2, CRTC2, CRYBG1, CSNK1A1, CSNK1D, CSRNP1, CSRP1, CSTB, CTCF, CTDSP2, CTNND1, CTSB, CTSD, CTSZ, CTTN, CUEDC1, CXCR4, CXXC5, CYSTM1, CYTH1, CYTIP, DAD1, DBN1, DDIT4, DDR1, DDX3X, DDX6, DEF6, DEFB131B, DENND2D, DENND3, DGKA, DHRS3, DNAJB1, DNAJB6, DNMT3A, DRC8, DSP, DTX2, DUSP1, DUSP10, DUSP2, DUSP22, DUSP6, EDAR, EDN3, EEF1A1, EEIG1, EFHD2, EFNA1, EGFR, EGLN2, EGR3, EHD1, EHF, ELF1, ELF3, ELL, EML4, EPHA2, EPPK1, ERCC1, ERF, ERRFI1, ESYT2, ETS1, ETS2, ETV6, EVL, F11R, FAAP20, FADD, FAM107B, FAM78A, FASN, FCGR2A, FCGR3A, FCGR3B, FCHSD2, FCMR, FEM1B, FGD3, FGF19, FGF3, FGFR3, FJX1, FKBP5, FLOT1, FMNL1, FNDC3B, FOS, FOSL2, FOXA1, FOXO1, FOXO3, FOXP1, FOXP4, FSCN1, FTH1, FTL, FYB1, FYCO1, FYN, GABARAP, GATA5, GATD3, GFOD1, GLTP, GNA13, GNAI2, GNAS, GPBP1, GPR132, GPR25, GPRIN3, GRAMD1A, GRK2, GSN, GTF2I, GTF2IRD2B, H2AC15, H2AC21, H2AC6, H2AC7, H2BC5, H3-3A, H3C14, HCFC1, HCST, HDAC4, HDAC7, HDGF, HES1, HIVEP2, HK2, HLA-A, HLA-C, HLA-DRB1, HMGA1, HNRNPF, HNRNPU, HNRNPUL1, HSP90AA1, HSP90AB1, HSPA1A, HSPA8, HSPB1, HSPE1-MOB4, ID2, IER5, IER5L, IFFO1, IFITM2, IFITM3, IFNGR1, IFNGR2, IGSF9, IKZF1, IKZF3, IL10RA, IL16, IL4R, IL6R, ING1, INPP5D, INTS1, IQANK1, IQSEC1, IRAK2, IRF1, IRF2, IRF2BPL, IRF6, ISG20, ITGA5, ITGB7, ITPKB, ITPR3, ITPRIP, ITPRIPL2, JADE2, JAG1, JARID2, JUNB, JUP, KCNN4, KDM2A, KDM6B, KLF10, KLF13, KLF2, KLF3, KLF5, KLF6, KLF7, KLF9, KLHDC7B, KLHL21, KLHL6, KRT78, KRT80, KRTAP5-10, LAMA5, LAMB3, LAPTM5, LARP4B, LASP1, LBH, LBR, LDLR, LEPROTL1, LGALS3, LGALS7B, LHPP, LIMK2, LIPC, LITAF, LMNA, LMO4, LPCAT1, LRRFIP1, LSP1, LTBR, LY86, LYL1, LYST, LYZ, MAP2K3, MAP3K14, MAP3K8, MBD6, MBP, MCL1, MDM4, MED15, MEF2A, MEF2D, MLLT11, MMP25, MNT, MOB3A, MRPS18A, MRPS18B, MSN, MUC4, MXD1, MYC, MYEOV, MYH14, MYH9, MYO18A, N4BP1, NAB2, NARF, NBPF10, NBPF8, NCF2, NCK2, NCLN, NCOR2, NDRG1, NDST1, NECTIN1, NECTIN4, NEDD9, NEK6, NFATC1, NFIX, NFKBIA, NFKBIZ, NFX1, NHSL3, NIBAN2, NINJ1, NINJ2, NIPBL, NLRC5, NOD2, NOL4L, NOTCH2, NR1D1, NR3C1, NR4A1, NR4A2, NRARP, NUMA1, OGDH, OR4C46, ORAI2, OSM, PAX5, PAX9, PBDC1, PBX2, PCDH1, PDCD4, PDE4B, PEDS1, PER1, PER2, PERP, PFN1, PGC, PHF19, PHYHD1, PIK3IP1, PIM3, PKM, PKP1, PLA2G6, PLB1, PLEC, PLEKHF1, PLEKHG6, PLS3, PLXNB2, PMEPA1, PMVK, PNRC1, POTEA, POU5F1B, PPIF, PPP1CB, PPP1R15A, PPP1R18, PRCD, PRDM1, PREX1, PRKAR1B, PRKCD, PRKD2, PROC, PRXL2B, PSMB9, PSMC4, PSTPIP1, PTGES3, PTK2B, PTMA, PTP4A2, PTPA, PTPN1, PTPRC, PTPRF, PTPRJ, PVRIG, PWWP2B, QTGAL, RAB10, RAB11FIP1, RAB11FIP4, RAC1, RAD51B, RAI1, RALGDS, RAP2B, RAPGEF1, RARA, RASA3, RASSF1, RASSF2, RASSF5, RBM39, RCSD1, RELT, RESF1, RHOB, RHOF, RHOH, RIN2, RNASET2, RNF145, RNF166, RNF19A, RNF213, RNF44, ROCK1, RPL35, RPS16, RREB1, RTN4, RUNX1, RUNX3, S100A10, S100A11, S100A16, S100A2, S100A6, S100P, SACK1D, SAP30BP, SBF1, SBNO2, SDC1, SEC14L1, SELPLG, SEMA4B, SEMA4C, SEMA4D, SEPTIN9, SERP2, SETD1B, SFN, SGK1, SGMS1, SH2D6, SH3BGRL3, SH3BP1, SH3BP2, SH3TC1, SHANK2, SHB, SIAH2, SIK1, SIN3A, SIPA1L3, SLA, SLC12A7, SLC16A5, SLC35E1, SLC38A1, SLC43A2, SLC44A2, SLC45A4, SLC6A6, SLC9A8, SMAD3, SMAD7, SMAP2, SMARCA2, SMCHD1, SNX5, SOCS3, SORL1, SOS1, SOX2, SOX4, SP1, SP100, SP3, SPEN, SPI1, SPIDR, SPIN4, SPINT2, SPOCK2, SPTBN1, SQSTM1, SREBF1, SRGN, SSC4D, ST3GAL1, STAG2, STK10, STK17B, STK24, STK40, STN1, STX10, STX16, SUN1, SUSD6, SYNCRIP, TAGAP, TBC1D10C, TBC1D14, TBC1D22A, TBCD, TBL1XR1, TCF7, TET3, TEX44, TGFBR2, TGIF1, THEMIS2, TK2, TLE3, TM4SF1, TMBIM1, TMC6, TMEM121, TMEM140, TMSB10, TMSB4X, TMX3, TNFAIP2, TNFAIP8, TNFRSF13C, TNFSF10, TNIP1, TNRC18, TNS4, TOB1, TOB2, TPCN2, TPM4, TRA2B, TRAF3IP2, TRAF4, TRAPPC3, TREX1, TRIB1, TRIB2, TRIM16, TRIM29, TRIM69, TRIM8, TSC22D2, TSC22D3, TSEN34, TSHZ2, TSKU, TSPAN14, TTC9, TWF2, TXNIP, TYMP, UBALD2, UBE2D3, UBE2H, UBE2R2, UBTF, USP3, USP4, USPL1, UXS1, VASP, VDAC2, VEGFA, VPS37B, WASF2, WDR74, WIPF1, WSB2, XBP1, XPO1, YWHAZ, ZBTB1, ZBTB2, ZBTB38, ZBTB7A, ZBTB7B, ZC3H12D, ZC3H4, ZC3HAV1, ZDHHC19, ZFAND5, ZFHX3, ZFP36L1, ZMIZ1, ZNF213, ZNF395, ZNF526, ZNF710, ZNF787, ZNF831, ZXDA, ZYX

Column: 41467_2021_24813_MOESM8_ESM.xlsx-Group1_DEG-Symbol
Caption: positively correlated with H3K27ac enrichment signals, especially for the common gained (G3) and lost (G**6**)  Supplementary Data 6
Genes (230): ABCC4, ACHE, ACTN1, ADAMTS2, AHR, ALPL, APBB1IP, ARHGAP21, ARHGAP27, ARHGEF37, ARL8B, ARSB, ATP6V1C2, BARX1, BCAT1, BCL11B, BCL2A1, BEGAIN, BIN1, C12orf75, CCDC170, CCDC87, CD36, CD38, CDCP1, CLCA4, CLEC3B, CLPB, CLSTN1, CMTM3, COA6, COL12A1, COL24A1, COL27A1, COL6A1, COL6A2, CPEB3, CPNE5, CPT2, CREB5, CST7, CSTB, CXCL6, CYP26B1, DDX60, DLEC1, DMXL2, DOCK2, DOCK4, DOCK5, DOCK8, DRAM1, DUSP10, EGFR, EHF, ELL2, ENSA, EOMES, EPHA3, ETS1, ETS2, FAM184A, FAM20C, FANK1, FAR1, FHAD1, FJX1, FMNL2, FOXL1, FSTL4, FZD7, GDAP1, GLIS2, GLIS3, GMDS, GOLM1, GPR153, GULP1, HAND2, HDAC5, HENMT1, HEY1, HEYL, HINT3, HS3ST1, ID2, IFT81, IL24, IMPA2, IRF8, ITGA11, KATNAL1, KAZN, KIF26B, KRT3, KSR1, LAMC2, LCP2, LIPG, LITAF, LRP12, LRP6, LSAMP, LY86, MAB21L3, MACF1, MCOLN3, MEF2C, MEX3B, MFAP2, MFHAS1, MGLL, MMP16, MMP17, MMP9, MPLKIP, MRM1, MRPL21, MSX1, MTMR11, MVB12B, N4BP3, NAMPT, NCF2, NCKAP5, NETO2, NID1, NLRC3, NOTCH2, NPAS2, NRP2, NTRK2, NUAK1, NYNRIN, ODC1, P4HA1, PARD3, PDE4B, PDE5A, PHACTR4, PID1, PIK3R5, PKDCC, PKN2, PLA2G4D, PLBD1, PLEKHA6, PLEKHA7, PLOD2, PLXNA1, PMEPA1, PPL, PRDM1, PRIMA1, PRKCA, PTK7, PTP4A3, PTPRJ, PTPRK, RAB27B, RAB31, RAD54L, RAI14, RGS3, RPL29, RUNX1, S100A8, SATB2, SCCPDH, SCN9A, SCUBE3, SDK1, SDR9C7, SEMA3C, SEMA4A, SEMA4D, SEMA4F, SEMA6D, SENP8, SESN1, SFMBT2, SFXN5, SIRPA, SLA2, SLC12A7, SLC34A2, SMOC1, SMYD3, SNAI2, SORBS1, SOX5, SPAG17, SPRED1, SPRR2F, ST8SIA4, STK17A, STK3, SUGCT, SYN1, TACC2, TACSTD2, TAFA5, TBC1D31, TBX15, TENM2, TESC, TMPRSS11D, TMTC2, TRIB2, TRIM29, TRRAP, TSPAN14, TTC13, TTC5, TWIST1, TXNRD1, UAP1L1, USP6NL, VASH1, VAV2, VDAC2, WNT4, XRCC2, YWHAZ, ZDHHC17, ZFAND5, ZFP64, ZNF114, ZNF469, ZNF532

Column: 41467_2021_24813_MOESM8_ESM.xlsx-Group2_DEG-Symbol
Caption: positively correlated with H3K27ac enrichment signals, especially for the common gained (G3) and lost (G**6**)  Supplementary Data 6
Genes (238): ABCD1, ADAM19, ADAM8, ADCY5, ANKRD44, ANXA3, ANXA6, APBA2, APOBEC3G, ASPG, ATP13A4, ATP8B2, BCAS4, BCL11B, BLK, BTG1, C11orf24, C1QTNF6, C5orf15, CARD11, CBLB, CCDC57, CCL21, CCL4, CCNG2, CD247, CD27, CD28, CD300LF, CD5, CD69, CD72, CD74, CD83, CD84, CDC42SE2, CDK18, CDR2, CFD, CLIC4, CLMB, CLSTN1, CMAS, CMTM8, COMMD1, COPS8, CPNE2, CXCR4, CYSTM1, CYTIP, DCAF11, DOCK9, DSEL, DTX1, DUSP22, DZANK1, EBF4, EGFR, EHBP1, ELFN1, ELMO1, EMID1, EOMES, EPCAM, ETS1, FAM111B, FCGBP, FIG4, FIGNL1, FLT4, FN1, FOXD2, FOXN2, FUT8, FYN, GALM, GAPT, GATA6, GCNT4, GIMAP4, GIMAP5, GIMAP7, GLI2, GMDS, GNG7, GZMA, HLA-DQA1, HLA-DQB1, HRH2, HTRA3, HVCN1, IKZF1, IKZF3, IL21R, IL2RA, INPP4A, INPP5D, INSR, IPPK, IQGAP2, IQSEC1, IRF1, IRF4, ITGA1, ITGA4, ITK, ITPR3, KANK4, KATNAL1, KCNJ12, KLF2, KLF3, KLHL6, LBR, LDHB, LGALS7, LINGO3, MACF1, MAPRE2, MASP1, MAST3, MCM3, MDM4, MGAT4A, MKI67, MRPL21, MSH6, MT1G, MUC16, MUC5B, MYH7B, MYO7A, N4BP3, NCCRP1, NCK2, NDRG1, NEB, NFATC1, NFE2L2, NLRC5, NOS2, NPAS2, OCLN, PAG1, PAQR8, PAX5, PCDH12, PDE4A, PDE7A, PHC3, PIK3R5, PIM1, PLCG2, PLXDC1, PNPLA7, POU2F2, PPP1R16B, PREX1, PROX1, PRTFDC1, PTP4A3, PTPRJ, RAB31, RAB37, RAC2, RALBP1, RANBP9, RAP1A, RASA3, RHOQ, RHPN2, RIF1, RSPH3, RTN4R, RUFY1, RUNX2, RUNX3, RUVBL1, SARDH, SBK1, SC5D, SCIMP, SCML4, SCN8A, SDK1, SEMA4D, SEPHS2, SFI1, SFXN5, SGTB, SH2D1A, SH3BP4, SHISA2, SIPA1L3, SIRPG, SLAMF1, SLC16A7, SLC29A3, SLC37A1, SMIM14, SNX10, SORL1, SPATA13, SREBF2, SRSF10, ST6GAL1, STAT4, STK24, SULT1C2, TAGAP, TCF3, TCF7, TESC, TESPA1, THBS4, THEMIS, TIAM1, TLR1, TLR5, TMPRSS11E, TNFSF8, TPK1, TRABD2A, TRAF5, TRAM2, TREH, TRIB2, UBASH3B, USP6NL, VOPP1, WIPF1, ZBTB10, ZBTB46, ZC3H12D, ZFP64, ZNF397, ZNF703, ZNF831

Column: 41467_2021_24813_MOESM8_ESM.xlsx-Group3_DEG-Symbol
Caption: positively correlated with H3K27ac enrichment signals, especially for the common gained (G3) and lost (G**6**)  Supplementary Data 6
Genes (515): ABCA1, ABCD1, ABCG1, ABHD12, ABL2, ACADVL, ACHE, ACKR3, ACSL3, ACVR1, ADAM12, ADAM19, ADAMDEC1, ADAMTS14, ADAMTS6, ADCY5, ADCY6, ADORA2A, AFG2A, AGO2, AIM2, ALDH3B2, AMPD3, ANKRD13A, ANKRD44, ANXA2, ANXA6, AOC1, APBB1IP, APMAP, APOBEC3B, APP, ARAP3, ARHGAP15, ARHGAP18, ARHGAP22, ARHGAP25, ARHGAP27, ARHGDIB, ARHGEF6, ARRDC4, ARTN, ASF1B, ATP12A, ATP1B3, ATP2A3, ATP6V0C, ATP6V0E2, ATP6V1C2, B3GNT7, B4GALT5, BCAS1, BCL2, BCL2A1, BCL2L11, BCL7A, BDH1, BIN2, C1QTNF6, C5AR2, CALHM2, CAMK4, CARD11, CASS4, CCDC102B, CCDC170, CCL18, CCL3, CCL5, CCN4, CCR1, CCR2, CCR6, CD14, CD180, CD2, CD300A, CD37, CD38, CD6, CD72, CD83, CD84, CDC42BPA, CDC42EP3, CDC6, CDCA7L, CDCA8, CDH8, CDK18, CEBPB, CECR2, CELF2, CFAP20DC, CHST15, CHST2, CHSY1, CIAO2A, CLDN3, CLDN4, CLIC4, CMTM7, CNIH3, COL23A1, COL4A1, COL8A2, COLGALT2, COPS8, COX7C, CPT1A, CRADD, CSGALNACT2, CSK, CSRNP2, CST7, CTSC, CXCR4, CYB561, CYBB, CYFIP2, CYP26B1, CYRIA, CYRIB, CYTH4, CYTIP, DENND3, DHRS12, DMP1, DMRTA1, DNAH14, DNAH17, DOCK10, DOCK2, DOCK4, DSEL, DUSP10, DUSP16, EFNA5, EI24, EID3, ELMO1, EMP2, ENPEP, EOMES, EPB41L3, EPCAM, ERBB3, ERMP1, ETS1, EVI2B, FADS2, FAM110C, FAM78A, FANK1, FBLIM1, FBLN7, FCGBP, FCGR2A, FCRL3, FGD3, FGF13, FNDC1, FNDC3B, FOXE1, FOXL1, FOXN1, FOXO1, FPR3, FSCN1, FSTL4, FYCO1, FYN, GAB2, GABRR1, GAL, GALM, GALNT2, GALNT3, GBE1, GBP1, GBP5, GDF15, GDPD5, GLI2, GMDS, GORAB, GPR132, GPR137B, GPR155, GPRIN3, GRAMD1B, GRB10, GREM1, GSN, H3C14, H4C14, HAVCR2, HCAR2, HHEX, HLA-DOA, HLA-DRA, HMCN1, HMOX2, HOXC9, HOXD11, HS3ST1, HSPBAP1, ICAM2, ICOS, ID2, IDO1, IER5L, IFNAR2, IGF2BP3, IKZF1, IKZF2, IL12RB1, IL16, IL1RN, IL2RA, IL2RB, IL33, IL4I1, INHBA, INPP4A, INPP5D, IQGAP3, IQSEC1, ITGAV, ITGB1, ITK, KAZN, KHDRBS3, KIAA0040, KIAA1755, KIF14, KIF21B, KIFC1, KLF6, KLHL6, KMO, KRABD4, KRT80, KYNU, LAMA3, LAPTM5, LCLAT1, LCP1, LDLRAD4, LHPP, LIME1, LIMK1, LITAF, LMNB1, LOXL1, LPCAT1, LRP2BP, LRRC20, LRRFIP1, LRRK1, LTBP1, LY86, LYN, LYST, MACF1, MAGED4, MAGI3, MAP3K10, MBP, MCM3, MECOM, MEDAG, MEX3B, MFHAS1, MFSD12, MGAT4A, MGAT5, MGAT5B, MICAL2, MICB, MKI67, MMD, MMP17, MNDA, MPDZ, MPP7, MS4A1, MTHFS, MYCL, N4BP3, NABP1, NBPF10, NCF2, NCK2, NCKAP5, NEDD1, NELL2, NFATC1, NHERF1, NID1, NKX6-1, NLRP3, NOTCH2, NPTXR, NSG1, NUF2, ORAI2, P2RX4, PADI1, PARD3, PARP1, PCED1B, PDCD1, PDE3B, PDE4B, PEBP1, PELI1, PGS1, PIK3AP1, PIK3R5, PIM1, PIP4K2A, PKDCC, PLA2G7, PLAAT4, PLCB1, PLCXD1, PLD1, PLEKHO1, PLIN2, PLXNC1, PMEPA1, PNPT1, PODXL, POLQ, POLR2J3, POU2F2, PPARD, PPARGC1A, PPFIBP2, PPP1R16B, PRDM1, PREX1, PRKCD, PRKCH, PRKCQ, PROC, PRR5L, PRTFDC1, PTGER4, PTGIR, PTK2, PTP4A3, PTPDC1, PTPN3, PTPRC, PTPRM, PXDN, RAB20, RAB31, RAB38, RAB3D, RAB8B, RAC2, RAD23B, RAI14, RAPGEF1, RASA3, RASGRP3, RCAN1, RCSD1, RELB, RGPD1, RGS1, RHOH, RIF1, RILPL2, RMI2, RORA, RUMY2, RUNX1, RUNX3, RXRA, SACK1D, SAMSN1, SARDH, SATB2, SCML4, SDK1, SELL, SELPLG, SEMA4D, SEMA6D, SGIP1, SH3GLB1, SH3PXD2B, SH3TC2, SIAH1, SIPA1L3, SIRPG, SIX2, SKAP1, SLA, SLAMF1, SLAMF6, SLC12A7, SLC19A1, SLC20A1, SLC38A6, SLC39A10, SLC43A2, SLC44A1, SLC44A5, SLC45A4, SLFN12L, SMAD7, SMAP2, SMYD3, SNAI1, SNX10, SOCS3, SORL1, SOX6, SP4, SPARC, SPATA13, SPEF2, SPOCK1, SPOCK2, SPTBN2, SRGAP3, SRGN, SSBP2, SSH2, ST3GAL2, ST6GAL1, ST6GALNAC5, STAT1, STAT4, STC2, STIM2, STK10, STK17B, STK3, STK4, SUCNR1, SUGCT, SULF2, SV2A, SYNDIG1, TAB2, TAGAP, TBC1D1, TBC1D2B, TBX15, TBX21, TCTN1, TET1, THBS2, THBS4, THEM4, TIGIT, TLR10, TLR5, TMC7, TMCC2, TMEM176B, TMEM204, TMEM209, TMEM38B, TMSB4X, TNFAIP3, TNFRSF8, TNFSF8, TNS3, TOP2A, TRABD2A, TRAF3IP3, TRANK1, TRIO, TRPM2, TSC22D2, TSPAN15, TTC5, TUT7, TYROBP, UACA, UBALD2, UBASH3A, UBASH3B, UBE2T, VAV2, VAV3, VCAN, VRK1, WARS1, WAS, WDFY4, WDR72, WDR81, WDR86, WIPF1, WNT11, XCR1, XDH, YWHAZ, ZBTB32, ZFHX3, ZFP36L1, ZFP64, ZHX2, ZMIZ1, ZNF469, ZNF518B, ZNF831

Column: 41467_2021_24813_MOESM8_ESM.xlsx-Group4_DEG-Symbol
Caption: positively correlated with H3K27ac enrichment signals, especially for the common gained (G3) and lost (G**6**)  Supplementary Data 6
Genes (242): ABCC1, ABLIM1, ABR, ACADVL, ACTN4, ADAM19, ADK, ADORA3, AP1B1, APBB2, ARF6, ARHGAP9, ARHGEF3, ATOSA, ATP6V0E2, AUNIP, B3GNT3, BACH2, BDKRB2, BLK, BLNK, BTG1, CBX7, CCDC69, CCNE1, CCR7, CD2, CD3E, CD6, CD83, CDH13, CERS4, CHSY1, CLTB, CMTM7, COA6, COL18A1, CPEB4, CPNE5, CPXM1, CR2, CRTC3, CSRP1, CUL3, CXCR4, CYP11A1, CYP4B1, DAPL1, DCAF11, DEPTOR, DHRS12, DMXL1, DOCK3, DUSP16, DYRK3, EHD3, EML4, EPSTI1, ERAP1, ETS1, EVL, FAM110C, FAM20C, FBLN7, FCGBP, FIGNL1, FTH1, FYN, GATA6, GDPD5, GGA2, GIMAP4, GLI2, GM2A, GPD1L, GPER1, GPR15LG, GPR183, GPR3, GPT2, HEXB, HK1, HLA-DOA, HLA-DRB1, IGFBP4, IGSF6, IGSF9, IKZF1, IKZF3, IL12A, IMPA2, IQCJ-SCHIP1, IRAG2, ITGA5, ITK, ITPKB, JUP, KALRN, KAT2B, KATNAL1, KCTD17, KLF2, KLF6, KRT13, KSR1, LAG3, LAT, LBH, LHPP, LMBRD1, MAML3, MAN2B1, MAP3K1, MAP3K14, MATK, MECOM, MEF2C, MGAT4A, MGAT5, MICAL3, MPEG1, MTMR7, MUC5B, MYO10, N4BP3, NCK1, NCK2, NDST1, NEDD9, NFATC3, NFIX, NHSL1, NINJ2, NNMT, NOTCH2, OSBPL2, PAQR8, PARD6B, PASK, PATZ1, PAX9, PCDH1, PDE4B, PDE6A, PDE7A, PDPR, PFKP, PIK3C2B, PIK3IP1, PIP4K2A, PITPNA, PITPNM3, PKDCC, PLCG2, PLD1, PLEKHA7, PPARD, PPP1CB, PPP1R16B, PRDX5, PREX1, PRKCB, PRKCE, PRKCH, PTK2, PWWP2B, PYCR2, PYGM, RARA, RASA3, RASGRF2, RBBP8, RELT, RESF1, RHCG, RHOU, RIN3, ROR1, RORA, RUMY2, RUNX1, RUNX3, SASH1, SCGB1A1, SCHIP1, SCML4, SCNN1B, SEMA4D, SH2B3, SH3TC2, SHISA2, SLC16A9, SLC22A23, SLC34A2, SLC37A1, SLC45A4, SLC4A5, SLC61A1, SLC6A6, SLFN5, SMIM14, SMYD3, SORBS1, SPON2, SPTSSB, SREBF2, SRSF5, ST6GAL1, STAP2, SUGCT, TACC2, TBC1D1, TBC1D2B, THSD4, TIGIT, TLR5, TM4SF1, TMEM204, TOB1, TPRG1, TRIB2, TTC22, TTC7B, TTC9, TTI1, TTYH3, TUBB2A, TXK, TXNRD1, VAV2, VAV3, VDAC2, VSIG1, WASF2, WDFY2, XCR1, XKRX, YPEL1, ZBED2, ZBTB7C, ZFP36L1, ZNF860

Column: 41467_2021_24813_MOESM8_ESM.xlsx-Group5_DEG-Symbol
Caption: positively correlated with H3K27ac enrichment signals, especially for the common gained (G3) and lost (G**6**)  Supplementary Data 6
Genes (170): ABCC4, ABI1, ABLIM1, ACOT11, ACSL3, ACTN1, ADAMTSL2, AGA, AHR, AHRR, AIM2, ANGPTL2, ANKS1B, AQP3, ARVCF, BICC1, BZW1, CACNA2D1, CAST, CBLB, CBX5, CCDC7, CD36, CDCP1, CIT, COL16A1, COL1A1, COL6A3, COPS8, CPEB4, CSRP1, DEAF1, DENND2B, DNAJB1, DOCK9, DOP1B, DSP, DTX1, DUOX2, DUSP16, EHBP1, ENG, EOMES, EPB41, FAM110C, FAT1, FAXDC2, FGFBP1, FGFR3, FOXE1, FSTL1, GALNT18, GALNT2, GOLM1, HES1, HINT3, HOMER2, ICOS, ID3, ID4, IER5L, IL18, IL1R2, IL20RA, IL33, IL34, IL36R, IRAK2, IRS1, IVNS1ABP, KALRN, LDLR, LGALS3, LOX, LTBP1, LY86, MAP7, MARK2, MAST4, METRNL, MGLL, MMP13, MSANTD3, MSX2, MXRA8, MYZAP, NAA20, NABP1, NBPF10, NFIA, NKX6-1, NOTCH2, NPEPPS, NRP1, PDK4, PDPN, PGF, PGRMC2, PHACTR2, PHLDA1, PHLDB1, PKN2, PLD1, PLEKHA6, PLXNA2, PRIMA1, PRNP, PROS1, PSCA, PSME4, PTGFRN, PTHLH, PTK7, RAI14, RALGPS1, RAMP1, RASGEF1B, RBM38, RBM47, RBPMS, RCAN1, RFTN2, RMND5A, RNF223, ROR1, RREB1, RUNX2, RXRA, SEPTIN4, SESN2, SESN3, SFMBT2, SH3BP4, SH3D19, SHB, SLC20A1, SLC44A3, SLC6A1, SMYD4, SORBS1, SORL1, SOX6, SPATA13, SPIN4, SREBF2, SRSF5, ST3GAL4, ST3GAL5, STK3, STRN, SUGCT, TALDO1, TGM3, TMED3, TMOD3, TNC, TNS3, TRIB2, TRIO, TSPAN14, TSPO, UGCG, UPK2, VAV3, VIT, YAP1, ZBTB7C, ZFP36L1, ZFP64, ZMIZ1

Column: 41467_2021_24813_MOESM8_ESM.xlsx-Group6_DEG-Symbol
Caption: positively correlated with H3K27ac enrichment signals, especially for the common gained (G3) and lost (G**6**)  Supplementary Data 6
Genes (608): AADAC, ABCC6, ABCD1, ABCD3, ABHD12, ABLIM1, ABR, ACACB, ACHE, ACP3, ACTN1, ACVR1, ADAMTS9, ADCY5, ADIPOR1, ADIPOR2, ADK, ADRB2, AFAP1L1, AHCY, AHDC1, AHR, AHRR, AIFM2, AK4, AKAP6, ALAS1, ALDH3A2, ALDH3B2, ALDH4A1, ALS2CL, AMACR, AMOTL2, ANGPT2, ANGPTL2, ANXA11, AP1B1, APMAP, AREG, ARF6, ARHGAP18, ARHGAP27, ARHGEF10L, ARHGEF37, ARL4A, ARL4D, ARMC2, ARSJ, ASCC2, ATP11B, ATP8B1, ATP8B4, AUNIP, AVPI1, BARX2, BCAR1, BCL10, BCL2A1, BDH1, BDKRB1, BDKRB2, BLNK, BTC, BZW1, C11orf24, C1orf116, C1orf21, C6orf132, C9orf85, CALML3, CAMSAP1, CANT1, CASP14, CAST, CASZ1, CAV2, CBLB, CBR4, CCDC102B, CCDC3, CCDC34, CCR7, CD38, CD40, CDC42EP3, CDH22, CDH23, CDKN2AIP, CEBPB, CELF2, CFAP184, CFAP20DC, CGNL1, CH25H, CHIC2, CHST3, CHSY1, CIDEA, CIPC, CITED2, CLIP1, CLOCK, CMTM3, CNOT1, COBL, COBLL1, COL12A1, COL8A1, CPAMD8, CPEB3, CPEB4, CRABP2, CRACDL, CREB5, CRNN, CSNK1A1, CSPG4, CSTA, CTNNBIP1, CTTNBP2, CTTNBP2NL, CXCR4, CYB5A, CYP24A1, CYP4X1, CYSTM1, CYTH4, DACT1, DAGLA, DAP, DAPL1, DDHD1, DEGS2, DENND2B, DEPTOR, DERL1, DGKD, DGKZ, DHCR24, DHRS2, DHX29, DLG2, DOCK4, DOCK9, DOK4, DSC3, DSG3, DSP, DUOX2, DUSP1, DUSP5, DYNAP, DZIP1L, EFNA5, EGFR, EHBP1, EHD3, EHF, EIF4E3, ELFN1, EMP1, ENDOD1, ENTREP1, EPB41L1, EPB41L4A, EPHA2, EPHB6, EPHX1, EPS8L2, ERCC6L, ETF1, ETS2, EXOC3L2, EXPH5, EYA2, EZR, FABP5, FAM107A, FAM135A, FAM161A, FAM20C, FAM221A, FAM25A, FAM3D, FBXO42, FGF13, FGFBP1, FGFR3, FMO2, FOXF2, FOXL1, FOXL2, FOXN2, FOXO3, FPR2, FRRS1, FUT8, GAB1, GAL, GALNT2, GBE1, GCOM1, GFOD2, GGA2, GGH, GGTA1, GIPC2, GNA14, GOLGA4, GPR3, GPSM2, GPT2, GRAMD1B, GRHL3, GSN, GSTA4, GTF2IRD1, H1-0, HCAR2, HDAC11, HDAC5, HECTD1, HEPHL1, HES1, HEXB, HINT3, HLF, HMGA1, HMGCS1, HMGCS2, HOOK1, HOPX, HOXA2, HS3ST1, ID2, ID4, IDH2, IER3, IER5L, IFFO1, IGFBP3, IKZF2, IL12A, IL12RB1, IL16, IL17RE, IL18, IL1A, IL1RN, IL20RB, IL22RA1, IL33, IMPA2, INO80C, INSR, IPCEF1, IPPK, IQGAP2, IRX3, IRX5, ITGB1, ITPR2, ITPRIP, JPH1, KALRN, KANK1, KAT2B, KAZN, KCTD1, KCTD6, KIF3C, KLF12, KLF15, KLF3, KLF4, KLF5, KLHL42, KRT15, KRT78, LAMA3, LAMB4, LCN2, LDB3, LGALS2, LGALS3, LGALSL, LGR4, LHPP, LMO7, LNX1, LPIN1, LRATD2, LRFN4, LRP2BP, LRRC1, LRRC20, LRRFIP1, LRRK1, LTA4H, LTBP1, LYZ, MAB21L4, MAGED4, MAGEF1, MAGI1, MAL, MAML3, MAN1C1, MANSC1, MAP3K1, MAP3K14, MAP3K9, MAPK6, MAST4, MBD2, MBP, MCEE, MCU, MDGA1, MECOM, MEIS1, MET, MEX3B, MFSD6, MGLL, MGST2, MICAL3, MKNK2, MPZL2, MRGBP, MT1X, MTUS1, MVB12B, MXI1, MYEOV, MYO10, NAA20, NAV1, NCKAP5, NDFIP2, NDRG1, NDST1, NFAM1, NFIA, NFIX, NFKBIA, NGF, NHSL1, NIBAN2, NINJ2, NNMT, NOTCH2, NOTCH4, NR1D1, NSDHL, NT5C2, OSMR, OXR1, PABPC1, PADI1, PAK6, PAQR5, PARD3, PARD6B, PAX9, PBX1, PCDH1, PDE10A, PDE7A, PDIA5, PDZD8, PGD, PGM1, PHYHD1, PHYHIP, PIAS1, PID1, PIK3C2G, PIP4K2A, PITX1, PLA2G4D, PLCB1, PLCL1, PLCXD1, PLD1, PLEKHA7, PLEKHG6, PLEKHM1, PLIN4, PLLP, PLOD2, PLS3, PLXNA1, PLXNA2, POLR1D, PPARG, PPARGC1A, PPL, PPP1R12B, PPP1R3C, PPP2CB, PPP2R2C, PPP2R5A, PRDX5, PRKCE, PRKCH, PRKCZ, PRKD1, PTGFRN, PTHLH, PTN, PTP4A3, PWWP2B, PYGM, RAB10, RAB18, RAB27B, RAB3IP, RAET1E, RALBP1, RALGPS1, RAP1GAP2, RAPGEF1, RAPGEF3, RARA, RASGEF1B, RASSF5, RBBP8, RBM47, RBPMS, RCAN1, RCOR1, RDH12, RECQL, RGS1, RGS14, RGS3, RGS6, RHBDL2, RHCG, RIN3, RIPK4, RNASE7, RNF208, RNF213, RNF39, RNLS, ROR1, RORA, RP1L1, RPL10A, RPP40, RREB1, RUNX1, RUSC2, RXRA, S100A10, SACK1G, SASH1, SAXO6, SCAP, SCD5, SCEL, SCGB1A1, SCN2B, SCNN1A, SCNN1B, SCUBE1, SDR9C7, SEMA4D, SEPTIN10, SERPINB11, SERPINB13, SERPINB4, SERPINB5, SERPINB6, SERPINH1, SESN1, SESN3, SH2D4A, SH3BGRL2, SH3RF2, SH3TC2, SHANK2, SHB, SHROOM3, SIM2, SIRPA, SLC22A23, SLC2A5, SLC39A14, SLC44A3, SLC4A4, SLC6A1, SLC6A4, SLC6A6, SLC7A1, SLFNL1, SLMAP, SMPDL3A, SMURF1, SORBS1, SORBS2, SORT1, SOWAHC, SOX6, SPAG16, SPARC, SPATA13, SPIN4, SPINK5, SPRED1, SPTLC2, SREBF2, SSBP2, SSH2, ST3GAL4, STAMBPL1, STAP2, STK24, STK39, STOX2, STX12, STYK1, SYNGR1, SYNM, SYNPO2L, SYTL3, SYTL4, TACC2, TACR2, TBC1D1, TBC1D2B, TBX3, TCP11L2, TEAD1, TECR, TENT5B, TEX2, TF, TFAP2B, TGFBR3, TGIF1, THSD4, THY1, TIAM1, TIAM2, TJAP1, TJP3, TLDC2, TLR3, TLR4, TMEM184B, TMEM220, TMEM40, TMEM45B, TMOD3, TMTC1, TNC, TNS3, TNXB, TOB1, TPCN2, TPD52L1, TPRG1, TREH, TRIM27, TRIM29, TRIM47, TRNP1, TRPV3, TSLP, TUBB6, TWF1, UBAP1, UBE2G1, UBL3, UGCG, USP13, USP54, VAV3, VDAC2, VGLL3, VIT, VPS13D, VPS37B, VSIG8, WASF2, WDR26, WDR86, WNK1, WNT4, YAP1, YEATS4, ZBED2, ZBTB10, ZBTB16, ZBTB7C, ZDHHC21, ZFP36L1, ZFP64, ZHX2, ZMIZ1, ZNF232, ZNF395, ZNF589, ZNF703, ZSCAN2

Column: 41467_2021_24813_MOESM23_ESM.xlsx-Common_gained_SE-classification-search_term; 41467_2021_24813_MOESM23_ESM.xlsx-Common_gained_SE-classification-match_term
Caption: gained SE-linked genes and 43 LNC-specific gained SE-linked genes, which were redundantly categorized into **21**  Supplementary Data 21
Genes (69): ADAM8, ADGRE5, AGTRAP, ANO1, ATF4, ATP2C1, AZIN1, BRD2, CCND1, CCR3, CD44, CD82, CDKN2C, CHST11, CTSD, CTSZ, CYP24A1, DAD1, DNMT3A, EDAR, FAAP20, FADD, FAM20C, FCGR2A, FCGR3A, FGF19, FGF3, FJX1, GNAS, H6PD, HDGF, HSP90AA1, IL4R, ITGA5, ITPR3, KBTBD2, LDHA, LMNA, LTO1, MMP25, MUC4, NEK6, NNMT, NRP2, PHF19, PPM1F, PRKAR1B, PROC, PYGB, RELT, RUNX1, SIRPA, SLC12A7, SLC1A2, SLC45A4, SLC7A5, SOCS3, SORL1, SOX4, SOX9, SPHK1, SPSB1, SSC4D, TBX3, TP73, TPCN2, VAV2, ZC3HAV1, ZNF703

Column: 41467_2021_24813_MOESM23_ESM.xlsx-Common_gained_SE-Interaction-search_term; 41467_2021_24813_MOESM23_ESM.xlsx-Common_gained_SE-Interaction-match_term; 41467_2021_24813_MOESM23_ESM.xlsx-Common_gained_SE-Interaction-gene
Caption: gained SE-linked genes and 43 LNC-specific gained SE-linked genes, which were redundantly categorized into **21**  Supplementary Data 21
Genes (36): ANO1, ATF4, ATP2C1, BRD2, CCND1, CCR3, CD44, CHST11, CTSD, CTSZ, CYP24A1, DNMT3A, FADD, FCGR2A, FCGR3A, FGF3, GNAS, H6PD, HSP90AA1, IL4R, ITGA5, ITPR3, LDHA, MMP25, NCF2, NNMT, PISD, PROC, PYGB, RUNX1, SLC12A7, SLC1A2, SPHK1, TMSB10, TP73, TPCN2

Column: 41467_2021_24813_MOESM23_ESM.xlsx-LNC_gained_SE-calssification-search_term; 41467_2021_24813_MOESM23_ESM.xlsx-LNC_gained_SE-calssification-match_term
Caption: gained SE-linked genes and 43 LNC-specific gained SE-linked genes, which were redundantly categorized into **21**  Supplementary Data 21
Genes (43): ARID5A, BCL2, CCND2, CCR6, CD2, CD5, CD74, CIITA, CXCR4, DUSP2, EGLN2, GNAI2, GPR132, HCST, ID2, IKZF1, IL10RA, IL16, ITGB7, JADE2, KLHL6, ORAI2, PAX5, PDE4B, PTPN7, RAPGEF1, RASA3, RASSF2, RHOH, RNF19A, ROCK1, RUNX3, SELPLG, SLA, SLAMF1, SMCHD1, SOCS1, SPOCK2, SRGN, STK10, STK17B, TCF7, TNFRSF13C

Column: 41467_2021_24813_MOESM23_ESM.xlsx-LNC_gained_SE-Interaction-search_term; 41467_2021_24813_MOESM23_ESM.xlsx-LNC_gained_SE-Interaction-match_term; 41467_2021_24813_MOESM23_ESM.xlsx-LNC_gained_SE-Interaction-gene
Caption: gained SE-linked genes and 43 LNC-specific gained SE-linked genes, which were redundantly categorized into **21**  Supplementary Data 21
Genes (18): BCL2, CCND2, CCR6, CD2, CD5, CD74, CXCR4, EGLN2, EML4, IKZF1, ITGB7, PDE4B, ROCK1, RUNX3, SLAMF1, SRGN, STK10, STK17B

Column: 41467_2021_24813_MOESM11_ESM.xlsx-marker_H3K27ac-Symbol; 41467_2021_24813_MOESM11_ESM.xlsx-marker_expression-Gene; 41467_2021_24813_MOESM11_ESM.xlsx-marker_expression-Symbol
Caption: enhancer was highly correlated with its expression (r = 0.86, Spearman correlation) (Supplementary Fig. **9**)  Supplementary Data 9
Genes (48): ADAMTS14, ANO1, CD14, CLDN3, COL12A1, COL6A1, CRNN, CXCR4, DMP1, DNAH17, EHD3, EMP1, EN1, FAM25A, FCGR2A, FNDC1, FOXL1, HOPX, HOXD11, IL21R, ITGA11, KLHL6, LAMC2, MAB21L4, MAL, NFIX, PAX5, PKDCC, PMEPA1, PPP1R16B, RAET1E, SASH1, SCIMP, SEMA3C, SIM2, SIRPG, SIX2, SNAI2, SYNPO2L, TAFA5, TCF7, TENM2, TFAP2B, THSD4, TNFSF8, VCAN, ZC3H12D, ZNF469

Column: 41467_2021_24813_MOESM25_ESM.xlsx-Figure_4-Figure_4e
Genes (12): ESRRA, ETS1, IRF2, NFATC2, NFE2L2, RELA, RXRA, SOX12, SOX2, TCF4, ZEB1, ZNF519
